Source: Rummagene, which extracts columns of genes from supplementary tables. Genes are given as human symbols even where the study used another organism, and not in the table's order.

Genes (150): ABCA3 ACSM2A ACTG2 ADAMTS16 ADGRG5 ADH1A ALDH3A1 ALDH8A1 ALOX12B ANO9 ANTXR1 AQP3 ARHGAP33 ARRDC3 ATG16L2 ATP10A ATP2A1 AVP BRME1 CACNB4 CCDC154 CCDC78 CCER2 CCL20 CCN2 CDH1 CDK5RAP3 CEACAM1 CHRD CHRNB2 CLEC2L COL16A1 COL26A1 COL7A1 COTL1 CREB3L3 CRLF1 CYP24A1 CYP2E1 CYP7A1 DBH DDIT4 DEPP1 DLEC1 DNAH1 DOK3 ELFN1 ETV4 ETV5 F12 FAAH FGF22 FILIP1L FOXC1 FRZB GK GOLGA8A GOLGA8B HABP2 HAL HEY1 HGFAC HK2 HOXD1 HS3ST5 HSF4 IGFBP1 IGFBP3 ITIH1 JAKMIP3 KCNAB3 KDM4B KLF15 KRTCAP3 LCN12 LCN15 LFNG LOX LPAR6 LTB4R LY6G5B LYZ MFSD2B MTMR11 MYH7B MYL5 MYO15B MYO1G NDRG1 NGFR NPW NR0B2 NRP2 OSBPL7 PAQR6 PDGFRB PFKFB4 PGLYRP2 PIM1 PITPNM3 PLIN1 PLSCR4 POTEF POU2AF1 PPP2R2C PRRT2 PRSS27 PSD RAC3 RASGEF1A RASSF8 RHOBTB1 RSPH4A SAPCD1 SCNN1D SERPINE1 SGPP2 SHC3 SKOR1 SLC13A3 SLC16A8 SLC19A3 SLC22A7 SLC2A1 SLC2A3 SLC49A3 SLC51B SLC67A1 SLC6A14 SLC6A2 SLC7A11 SLFN5 SMIM5 SOCS1 SPAG4 STX1B TCIM TESC TMC4 TNFRSF13C TNS4 TRIM36 TUBB1 UBALD2 UCN2 UGT2B11 VWA5B2 YJEFN3 ZDHHC11 ZNF682
Column: BSR-2023-1682_supp1.xlsx-Sheet1-ENSEMBL

Genes (152): ABCA3 ACSM2A ACTG2 ADAMTS16 ADGRG5 ADH1A ALDH3A1 ALDH8A1 ALOX12B ANO9 ANTXR1 AQP3 ARHGAP33 ARRDC3 ATG16L2 ATP10A ATP2A1 AVP BRME1 CACNB4 CCDC154 CCDC78 CCER2 CCL20 CCN2 CDH1 CDK5RAP3 CEACAM1 CHRD CHRNB2 CLEC2L COL16A1 COL26A1 COL7A1 COTL1 CREB3L3 CRLF1 CYP24A1 CYP2E1 CYP7A1 DBH DDIT4 DEPP1 DLEC1 DNAH1 DOK3 ELFN1 ETV4 ETV5 F12 FAAH FGF22 FILIP1L FOXC1 FRZB GK GOLGA8A GOLGA8B HABP2 HAL HEY1 HGFAC HK2 HOXD1 HS3ST5 HSF4 IGFBP1 IGFBP3 ITIH1 JAKMIP3 KCNAB3 KDM4B KLF15 KRTCAP3 LCN12 LCN15 LFNG LOX LPAR6 LTB4R LY6G5B LYZ MFSD2B MTMR11 MYH7B MYL5 MYO15B MYO1G NDRG1 NGFR NPEPL1 NPW NR0B2 NRP2 OSBPL7 PAQR6 PDGFRB PFKFB4 PGLYRP2 PIM1 PITPNM3 PLIN1 PLSCR4 POTEF POU2AF1 PPP2R2C PRRT2 PRSS27 PSD RAC3 RASGEF1A RASSF8 RHOBTB1 RSPH4A SAPCD1 SCNN1D SERPINE1 SGPP2 SHC3 SKOR1 SLC13A3 SLC16A8 SLC19A3 SLC22A7 SLC2A1 SLC2A3 SLC49A3 SLC51B SLC67A1 SLC6A14 SLC6A2 SLC7A11 SLFN5 SMIM5 SOCS1 SPAG4 STX1B TCIM TESC TMC4 TNFRSF13C TNS4 TRIM36 TRIM74 TUBB1 UBALD2 UCN2 UGT2B11 VWA5B2 YJEFN3 ZDHHC11 ZNF682
Column: BSR-2023-1682_supp1.xlsx-Sheet1-SYMBOL

Paper: PMC10958140
